Source: Rummagene, which extracts columns of genes from supplementary tables. Genes are given as human symbols even where the study used another organism, and not in the table's order.

Genes (19): TRPC1, TMEM182, METTL27, FRMD8, ABCB9, PEX11A, COPA, TRIM39-RPP21, RBBP9, STAU2, SPAG9, ATG5, RFFL, LPAR1, MTRR, PTK2, TMEM39B, PNISR, TM2D1
Column: 43556_2022_80_MOESM2_ESM.docx-3-Gene_Symbol
Caption: on these initial results, we designed a study to select for the subpopulation of MDA-MB-23**1**  Additional file 2

Paper: PMC9133282
